Paper: PMC6539991
Source: Rummagene, which extracts columns of genes from supplementary tables. Genes are given as human symbols even where the study used another organism, and not in the table's order.

Column: ol-18-01-0617.nxml--Gene
Caption: Additionally, 25 hub genes were identified, including six downregulated genes and 19 upregulated genes (**Table I**)  Topological parameters of the hub genesMeanCDK1CCNB1CDC20CCNA2AURKATOP2AUBE2CBIRC5PCNAVEGFAPIK3R1HIST1H2BKHIST1H2BDHIST1H2BHACACBCXCL8H2AFZIGF1ACLYCCND1GAPDHPPP2R5CFYNFGF2BCL2
Genes (25): CDK1, AURKA, H2BC9, H2BC5, IGF1, CCNB1, FGF2, UBE2C, TOP2A, BIRC5, GAPDH, FYN, CXCL8, H2BC12, CCNA2, ACACB, CDC20, H2AZ1, PCNA, CCND1, BCL2, PIK3R1, PPP2R5C, VEGFA, ACLY
